Paper: PMC11264613
Gene lists read by software from the paper's tables and supplementary files (Rummagene). Names were converted to human gene symbols, whatever the organism studied; row order is not kept.

Column: 12672_2024_1164_MOESM4_ESM.xlsx-Sheet1-MPO
Genes (66): AKT1 AKT2 ALPL ATG7 BST1 CD93 CEACAM3 CLEC6A CPPED1 CREB5 CRISPLD2 CSF3 CSF3R CTSG CXCL8 CXCR1 CXCR2 CYBB CYP4F3 DNASE1 DYSF ELANE ENTPD4 F3 FCAR FCGR3B FPR1 FPR2 G0S2 HMGB1 HPSE IL17A IL1B IL6 IRAK4 ITGAM ITGB2 KCNJ15 KCNN3 LILRB2 MAPK1 MAPK3 MGAM MME MMP9 MTOR PADI4 PDE4B PIK3CA PTAFR RIPK1 RIPK3 S100A12 SELP SELPLG SIGLEC14 SIGLEC5 SLC22A4 SLC25A37 TECPR2 TLR2 TLR4 TLR7 TLR8 TNF TNFRSF10C

Column: 12672_2024_1164_MOESM5_ESM.xlsx-Sheet1-NETs-related_genes
Genes (60): AKT1 AKT2 ALPL ATG7 CD93 CEACAM3 CLEC6A CREB5 CRISPLD2 CSF3 CSF3R CTSG CXCR1 CXCR2 CYBB CYP4F3 DNASE1 DYSF ELANE ENTPD4 F3 FCAR FCGR3B FPR1 FPR2 G0S2 HMGB1 HPSE IL1B IL6 IRAK4 ITGAM ITGB2 KCNJ15 KCNN3 LILRB2 MAPK1 MAPK3 MGAM MME MMP9 MPO MTOR PADI4 PDE4B PIK3CA PTAFR RIPK1 S100A12 SELP SELPLG SIGLEC14 SIGLEC5 SLC22A4 SLC25A37 TECPR2 TLR2 TLR4 TLR7 TLR8

Column: 12672_2024_1164_MOESM10_ESM.xlsx-Sheet1-mRNA
Genes (159): ADAM12 ADIPOQ ALDH1A2 ALDH3A1 AMHR2 ANKRD1 APCDD1L APOBEC1 APOD AQP9 ASGR2 BPI BRINP3 C1QL4 CA9 CACNG6 CCDC136 CCL3L3 CCL7 CD300E CD36 CDH19 CDH2 CDO1 CER1 CGB5 CHI3L2 CILP CLDN9 CNTN1 COL26A1 CPA1 CRLF1 CST5 CTRB1 CTRB2 CTSG CUBN CYP24A1 DAZL DIO1 DNER DOC2A DPEP3 EFNB3 ELANE EPYC ESPNL EYA4 EZHIP F13A1 F7 FABP4 FNDC1 FTCD GABBR2 GABRR1 GALNT13 GALNT15 GAP43 GDF6 GFPT2 GPIHBP1 GRIK1 HAS1 HLA-G HP IBSP IGF2BP1 IL6 INA INHA JPH3 KCNK2 KCNK3 KCNN1 KERA KIRREL2 LAMP5 LBHD2 LGALS12 LGALS9B LRRN1 MAGEA11 MAGEA8 MATN3 MCEMP1 MEDAG MMP8 MPO MS4A3 NEFL NGFR NKX2-5 NKX3-2 NPR3 NRK P2RX1 PADI4 PAEP PCDH10 PCDHGB1 PCOLCE2 PCSK1 PI15 PLCXD3 PNMA5 PRG4 PRLHR PROM2 PRTN3 PTHLH PTX3 RASD1 RETN RNASE2 RNASE3 RNF43 ROS1 RTL1 SCG5 SCN9A SERPINA5 SERPINE1 SERTM2 SEZ6L SFRP2 SLC13A5 SLC16A12 SLC7A10 SNORC SOHLH1 SOX11 SPOCK1 SPRR3 SPX STMN2 SUSD5 SV2B SYT12 SYT5 TDRD9 TKTL1 TMSB15A TMTC1 TRARG1 TRIM50 TUBB4A UCHL1 UCN2 VGLL1 VGLL3 VSTM1 VSTM2L VTN VWA5B1 VWCE WNT10B ZNF474
